Paper: PMC3782064
Gene lists read by software from the paper's tables and supplementary files (Rummagene). Names were converted to human gene symbols, whatever the organism studied; row order is not kept.

Column: mgg30001-0142-SD12.xlsx-pathway_rarecnv_genes-Unnamed_22
Caption: assess whether there exist cryptic population subclusters and how closely cases and controls match (**Fig. S1**)
Genes (15): ATXN3, BCHE, CHCHD3, CYP2E1, DLC1, FBXW7, HSF1, JAK2, KLC1, NRXN1, NSF, SDK1, SGCG, SGCZ, TUBB4B

Column: mgg30001-0142-SD7.docx-0-CNV_nearby_gene
Caption: assess whether there exist cryptic population subclusters and how closely cases and controls match (**Fig. S1**)
Genes (6): BCHE, CFH, CYP2E1, DLC1, SDK1, SYCE1

Column: mgg30001-0142.nxml--Gene
Caption: all CNVs and we selected a subset of nine CNV regions (CNVRs) (listed in **Table 5**)  Global rare CNV region burden analysisCFHBCHESDK1DLC1SGCZCYP2E1SYCE1PPYR1ANXA8ANXA8L1OVOS2
Genes (9): ANXA8, ANXA8L1, BCHE, CFH, CYP2E1, DLC1, SDK1, SGCZ, SYCE1

Column: mgg30001-0142-SD14.xlsx-Gene_list_for_IPA-AATF
Caption: assess whether there exist cryptic population subclusters and how closely cases and controls match (**Fig. S1**)
Genes (286): ACACA, ACYP1, ADAMTSL5, ADCYAP1, AGBL4, AHSA1, AICDA, ANAPC2, ANKRD9, ANKS1A, ANXA8, ANXA8L1, APC2, ARFRP1, ARPP21, ARSK, ARVCF, ASPNAT, ATG4B, ATP5F1D, ATXN3, BCHE, BLTP3A, BNC2, BOK, BOP1, BRWD1, C17orf78, C19orf25, C1QTNF9, C1QTNF9B, C8orf48, CATSPERB, CBARP, CCNK, CCSER1, CDC42BPA, CDCA4, CDH19, CDH6, CEBPA, CEBPG, CETN1, CFH, CHCHD3, CHMP1B, CIMIP2A, CINP, CLBA1, CLEC4D, CLEC4E, CLEC6A, CLUL1, CNTNAP3B, COLEC12, CPSF2, CRISPLD1, CYP2E1, CYSRT1, D2HGDH, DCC, DDT, DDTL, DDX52, DEFB103A, DEFB103B, DEFB4B, DGAT1, DGCR8, DHRS11, DLC1, DLG1, DLST, DTYMK, DUSP14, EIF2B2, EML5, ENOSF1, EPSTI1, EXD3, EXOSC1, FAM13B, FAM81B, FBLN5, FBN2, FBXW7, FER1L5, FPR3, GGNBP2, GLDC, GOLGA8B, GPR132, GPR150, GPRIN2, GRID1, GRIP1, GSTT1, GSTT2, GSTT2B, GSTT4, HAUS3, HGH1, HNF1B, HSF1, IGSF6, IL33, ING5, INSL6, INSM2, ISM2, JAK2, KCNJ12, KCNJ18, KCNV2, KLC1, LHX1, LIME1, LMAN2L, LOC391322, MACROD2, MAGI3, MAST4, MBD3, MEPCE, METTL9, MEX3D, MGMT, MICA, MICB, MIDN, MIPEP, MLH3, MMS19, MRM1, MROH1, MRPL1, MXD4, MYO19, MYOT, NDOR1, NDST4, NDUFB1, NEK9, NELFB, NEU4, NRARP, NRXN1, NSF, NTS, NUP155, NYAP1, OR14I1, OR2T10, OR2T11, OR2T27, OR2T35, OTOA, PCSK4, PEPD, PGAM1, PGF, PHTF1, PIGG, PIGW, PILRA, PILRB, PKD2L2, PLK5, POLN, PPP1R35, PPP4R3A, PPP4R4, PROX2, PSMG1, PTPN21, PTPN22, PUM3, RALGAPA1, RANBP1, RASSF9, RBFOX1, RCOR1, REEP6, RIMBP3, RNF208, RNF224, RNF38, RPS6KL1, RRP12, RSBN1, RTEL1, SACS, SBNO2, SCRT1, SCX, SDK1, SERPINA10, SETD3, SGCG, SGCZ, SIX2, SKIC3, SLC2A4RG, SLC34A3, SLC5A10, SLCO1B1, SLCO1B3, SNRPC, SNX29, SPACDR, SPAG11B, SPATA13, SPATA31A6, SPATA7, SPTLC2, SREK1, SSNA1, STAG1, STK11, STPG3, SYCE1, SYNRG, SYT15, TADA2A, TAF11, TANGO2, TBCK, TBXT, TCF3, TECPR2, TECRL, TEKT4, THAP4, THOC1, TMED10, TMEM191B, TMEM203, TNFRSF19, TNFRSF6B, TOR4A, TPRN, TRAF3, TRIP11, TRMT2A, TSC22D4, TUBB4B, TYMS, ULK4, UQCR11, USP14, USP17L2, VLDLR, VPS13C, WAPL, WDR70, WDR72, WNT3, XRCC3, YES1, YLPM1, ZBTB46, ZC2HC1C, ZC3H14, ZCWPW1, ZDHHC16, ZDHHC8, ZFYVE21, ZGPAT, ZNF141, ZNF350, ZNF432, ZNF577, ZNF595, ZNF613, ZNF614, ZNF615, ZNF649, ZNF658, ZNF705D, ZNF716, ZNF718, ZNF721, ZNF732, ZNF737, ZNF841, ZNHIT3

Column: mgg30001-0142-SD13.xlsx-Gene_expression_data-Unnamed_2
Caption: assess whether there exist cryptic population subclusters and how closely cases and controls match (**Fig. S1**)
Genes (14): ATXN3, BCHE, CHCHD3, CYP2E1, DLC1, FBXW7, HSF1, JAK2, KLC1, MBD3, NRXN1, NSF, SGCG, SGCZ
